Paper: PMC13602248 (part 1 of 2)
Source: Rummagene, which extracts columns of genes from supplementary tables. Genes are given as human symbols even where the study used another organism, and not in the table's order.

Column: mmc2.xlsx-Table_S5-Unnamed_4
Genes (1583): A2M, AARS1, ABCA1, ABCB6, ABCC1, ABCC3, ABCC4, ABCC8, ABCD1, ABCF2, ABCG1, ABCG2, ABHD5, ACAD8, ACADM, ACADVL, ACAT1, ACE, ACHE, ACKR3, ACLY, ACO2, ACOX1, ACP1, ACP5, ACSL4, ACTA1, ACTA2, ACTB, ACTN1, ACTN3, ACTN4, ACVR1B, ACVRL1, ADAM17, ADAM19, ADAM33, ADAMTS2, ADAMTS9, ADCY6, ADGRE5, ADGRG6, ADIPOQ, ADM, ADRB1, ADRB2, ADSL, AGER, AGL, AGR2, AGRN, AGT, AHNAK, AHR, AHSP, AIF1, AIFM1, AIM2, AK7, AKAP13, AKT1, AKT2, ALAD, ALAS2, ALB, ALDH2, ALDH3A2, ALDOA, ALG12, ALOX15, ALOX5, ALOX5AP, ALPL, ANGPT1, ANGPT2, ANK2, ANKRD11, ANKZF1, ANO1, ANO5, ANPEP, ANTXR1, ANXA1, ANXA2, ANXA3, ANXA5, ANXA6, AOC3, AP3M1, APAF1, APC, APEX1, APLN, APLNR, APOE, APP, AQP1, AQP3, AQP9, AR, AREG, ARF1, ARG1, ARG2, ARHGAP24, ARL3, ARNT, ARPC2, ARRB1, ARRB2, ARSB, ASL, ASPM, ASS1, ATF3, ATF4, ATF6, ATG5, ATG7, ATM, ATP11A, ATP13A2, ATP1A2, ATP2A1, ATP2A2, ATP2B1, ATP2B4, ATP5F1B, ATP6V1A, ATP6V1B2, ATP6V1E1, ATP7A, ATP7B, ATP8A1, ATRX, AURKA, AXIN2, AXL, B2M, B4GALT1, B4GAT1, BAG3, BAP1, BAX, BBC3, BBS7, BCKDHB, BCL10, BCL11A, BCL2, BCL2L1, BCL2L11, BCL6, BCR, BDNF, BECN1, BICC1, BID, BIRC3, BIRC5, BLM, BMAL1, BMI1, BMP2, BMP4, BMP6, BMPER, BMPR1A, BMPR1B, BPIFA1, BRCA1, BRD2, BRIP1, BSG, BTK, BUB1B, C1QA, C1R, C3, C3AR1, C4A, C5, C5AR1, CACNA1G, CALB2, CALCRL, CALM3, CALR, CAMP, CAMTA2, CANT1, CANX, CAPNS1, CAPZA2, CARD11, CARD9, CASP1, CASP10, CASP3, CASP8, CASP9, CAST, CAT, CAV1, CAV3, CAVIN1, CCDC28B, CCL1, CCL11, CCL17, CCL19, CCL2, CCL20, CCL21, CCL22, CCL24, CCL3, CCL4, CCL5, CCL7, CCL8, CCM2, CCN1, CCNA2, CCNB1, CCND1, CCND2, CCNQ, CCR1, CCR2, CCR4, CCR5, CCR6, CCR7, CD14, CD163, CD177, CD1D, CD207, CD226, CD27, CD274, CD28, CD34, CD36, CD38, CD4, CD40, CD40LG, CD44, CD5, CD55, CD59, CD63, CD68, CD69, CD70, CD80, CD81, CD86, CD8A, CDH1, CDH2, CDH5, CDK1, CDK2, CDK4, CDKN1A, CDKN1B, CDKN1C, CDKN2A, CDKN2B, CDKN3, CDX2, CEACAM1, CEBPA, CEBPB, CEMIP, CENPF, CEP104, CEP19, CEP55, CEP85L, CFH, CFI, CFL1, CFL2, CFLAR, CFTR, CGAS, CHD7, CHEK1, CHI3L1, CHIA, CHIT1, CHKA, CHM, CHRM3, CHUK, CILK1, CKB, CKM, CLCA1, CLCN4, CLCN7, CLDN1, CLDN2, CLDN4, CLDN5, CLEC1A, CLEC4E, CLEC7A, CLIP2, CLN3, CLN5, CLN6, CLTC, CLU, CNR2, COG1, COL11A1, COL18A1, COL1A1, COL3A1, COL4A1, COL4A2, COL4A5, COL5A1, COL5A2, COL6A1, COL6A3, COL7A1, COMT, COPG1, COQ5, CORO1A, COX4I1, CP, CPB2, CPM, CPT1A, CR2, CREBBP, CRYAB, CSF1, CSF1R, CSF2, CSF2RA, CSF2RB, CSF3, CSF3R, CSTA, CTBP2, CTH, CTNNB1, CTPS1, CTSB, CTSD, CTSF, CTSH, CTSK, CTSL, CTSS, CTSZ, CTTN, CX3CL1, CX3CR1, CXCL1, CXCL10, CXCL11, CXCL12, CXCL13, CXCL16, CXCL2, CXCL3, CXCL5, CXCL6, CXCL8, CXCL9, CXCR1, CXCR2, CXCR3, CXCR4, CXCR5, CXCR6, CYBA, CYBB, CYBC1, CYCS, CYP1A1, CYP1B1, CYP27A1, CYP27B1, CYP2E1, CYP3A5, CYS1, CYSLTR1, CYSLTR2, DAB2, DAG1, DAND5, DARS2, DAW1, DAZAP1, DCK, DCN, DDAH2, DDIT3, DDX3X, DES, DHCR24, DKC1, DKK3, DLK1, DLL4, DMBT1, DMD, DNAAF5, DNAI2, DNAJA1, DNAJB1, DNAJB13, DNAJB14, DNAJB4, DNM1L, DNM3, DNMT1, DNMT3A, DOCK11, DOCK8, DPP4, DPYD, DSC2, DSP, DTNBP1, DUOX1, DUSP1, DUSP19, DVL3, DYNC1H1, DYSF, E2F1, E2F4, ECE1, ECT2, EDEM1, EDN1, EDN3, EDNRA, EDNRB, EEA1, EEF2, EFEMP1, EFNB2, EGLN1, EGR1, EHD1, EHF, EHHADH, EIF2AK3, ELK1, ELN, EMILIN1, ENG, ENO1, ENO2, ENPP1, ENPP2, ENPP3, ENTPD1, EP300, EPAS1, EPCAM, EPG5, EPHX1, EPHX2, ERBB2, ERBB3, ERCC1, ERCC2, ERCC3, ERF, ERLIN1, ERLIN2, ERN1, ESCO2, ESPL1, ESR1, ESYT1, ETS1, ETS2, EWSR1, EXO1, EXOC6, EXOSC10, EXOSC3, EZR, F10, F13A1, F2R, F2RL1, F3, F5, F7, F8, FABP4, FADD, FANCD2, FANCF, FAP, FAS, FASLG, FASN, FAT4, FBLN1, FBLN2, FBLN5, FBN1, FCGR2A, FCGR2B, FCGR3A, FCGRT, FECH, FEN1, FGB, FGF1, FGF10, FGF18, FGF2, FGF23, FGF7, FGFR2, FGFR3, FGFR4, FGG, FHL1, FIG4, FKBP1A, FKBP5, FLNA, FLT1, FMO2, FMO3, FN1, FNDC5, FNIP1, FOLR1, FOS, FOSL1, FOSL2, FOXA1, FOXA2, FOXF1, FOXM1, FOXO1, FPR1, FPR2, FRAS1, FSCN1, FST, FTH1, FUCA1, FURIN, FUS, FYN, FZD7, G6PD, GAA, GALE, GALK1, GAPDH, GAS6, GATA3, GATA6, GATAD1, GATM, GBA1, GBA2, GCH1, GCLC, GCOM1, GDF15, GDPD1, GFPT1, GGH, GGT1, GHR, GJA1, GJB2, GLA, GLB1, GLI1, GLI2, GLI3, GLO1, GLP1R, GLS, GM2A, GNAQ, GNAS, GNS, GPBAR1, GPD1L, GPNMB, GPRC5A, GPT, GPX1, GPX3, GPX4, GREM1, GRM8, GSDMD, GSK3B, GSN, GSR, GSS, GSTM1, GSTM3, GSTP1, GSTT1, GTF2I, GTF2IRD1, GZMA, GZMB, H2AX, H6PD, HAMP, HAS2, HAVCR2, HBA1, HBB, HBEGF, HCK, HDAC1, HDAC3, HES1, HEXB, HEY2, HFE, HGF, HGSNAT, HIF1A, HIPK2, HLA-A, HLA-DQB1, HLA-E, HMGA1, HMGB1, HMGCS2, HMOX1, HMOX2, HNF4A, HNRNPA2B1, HOXA5, HP, HPS3, HPSE, HPX, HRH1, HSD11B2, HSD17B4, HSF1, HSP90AA1, HSP90AB1, HSP90B1, HSPA1A, HSPA1B, HSPA1L, HSPA4, HSPA5, HSPA8, HSPA9, HSPB1, HSPD1, HSPE1, HSPG2, HSPH1, HTRA1, HYAL1, HYOU1, ICAM1, ICOS, ID1, ID2, IDH1, IDH2, IDS, IFIH1, IFNAR1, IFNAR2, IFNG, IFNGR1, IFNGR2, IFRD1, IFT43, IFT52, IFT74, IFT80, IFT88, IGF1, IGF1R, IGF2BP2, IGF2R, IGFBP2, IGFBP3, IGFBP5, IGFBP6, IKBKB, IKBKG, IL10, IL10RA, IL10RB, IL11, IL11RA, IL12B, IL13RA1, IL13RA2, IL15, IL16, IL17A, IL17RA, IL18, IL18R1, IL1A, IL1B, IL1R1, IL1R2, IL1RN, IL23A, IL27, IL2RA, IL2RB, IL2RG, IL33, IL6, IL6R, IL6ST, IL7, IL7R, IL9R, IMPDH2, INCENP, INF2, INHBA, INHBB, INPP5E, IPO7, IPO8, IRAK1, IREB2, IRF1, IRF4, IRF8, IRS1, ISCU, ISG15, ISL1, ITCH, ITGA1, ITGA3, ITGA4, ITGA5, ITGA6, ITGAL, ITGAM, ITGAX, ITGB1, ITGB2, ITGB3, ITGB4, ITGB6, ITPR1, JAG1, JAG2, JAK1, JAK2, JAK3, JARID2, JMJD1C, JUN, JUP, KANK4, KAT5, KCNE2, KCNE5, KCNH2, KCNJ11, KCNJ2, KCNK3, KCNN4, KCNQ1, KDR, KEAP1, KIAA0930, KIF14, KIF15, KIF1B, KIF20A, KIF3A, KIT, KITLG, KL, KLF11, KLF2, KLF4, KLF6, KLRK1, KMT2A, KNG1, KRAS, KRIT1, KRT14, KRT17, KRT18, KRT19, KRT5, KRT7, KRT8, L1CAM, LAMA1, LAMA2, LAMA3, LAMB3, LAMC2, LAMP1, LBP, LBR, LCAT, LCN2, LDB3, LDHA, LDHB, LDLR, LEP, LEPR, LFNG, LGALS1, LGALS3, LGALS3BP, LGALS4, LGALS9, LIF, LIG3, LIPA, LMNA, LMNB1, LOX, LOXL1, LOXL2, LPAR1, LPAR6, LPO, LRAT, LRP1, LRP5, LRRC34, LRRK2, LTA4H, LTBP1, LTBP3, LTF, LUM, LY96, LYN, LYST, LYZ, LZTFL1, LZTR1, MAD2L1, MAF, MAGT1, MALT1, MAP1B, MAP1LC3B, MAP2K1, MAP2K2, MAP2K3, MAP3K14, MAP3K20, MAP3K5, MAP3K7, MAP3K8, MAPK1, MAPK14, MAPK3, MAPK8, MAPKAPK5, MAPT, MARCKS, MARCO, MAT2A, MAVS, MAX, MB, MCAM, MCL1, MCM4, MCM7, MCOLN1, MCU, MDC1, MDK, MDM2, MECOM, MECP2, MED12, MEF2C, MEFV, MEGF10, MEN1, MERTK, METTL3, MFAP2, MFGE8, MFN2, MFSD8, MGMT, MGP, MGST1, MIF, MKI67, MKKS, MLC1, MLH1, MMAA, MMADHC, MME, MMP10, MMP12, MMP13, MMP14, MMP15, MMP2, MMP3, MMP7, MMP8, MMP9, MMUT, MPO, MRC1, MS4A1, MSH2, MSH6, MSLN, MSN, MSR1, MSRA, MST1, MT2A, MTOR, MUC1, MUC4, MUC5AC, MUSK, MVP, MX1, MX2, MYB, MYBPC1, MYC, MYCL, MYD88, MYH11, MYH14, MYH7, MYH9, MYL4, MYL9, MYLK, MYO5A, MYOZ2, MYPN, MYRF, NAA10, NAB2, NAGA, NAMPT, NAT2, NBEAL2, NCF1, NCF2, NCF4, NDUFAF2, NDUFS1, NDUFS4, NEB, NEBL, NEDD4L, NEDD9, NES, NEU1, NEXN, NF2, NFAT5, NFATC1, NFATC2, NFE2L2, NFIX, NFKB1, NFKBIA, NGFR, NHLRC2, NHP2, NID1, NIN, NIPA2, NLRC4, NLRP3, NME4, NOD2, NONO, NOP58, NOS1, NOS2, NOS3, NOTCH1, NOTCH2, NOTCH3, NOX4, NPC1, NPC2, NPM1, NPNT, NPR3, NQO1, NR1H2, NR1H3, NR3C1, NR3C2, NR4A1, NR4A3, NREP, NRG1, NRP1, NSD1, NT5E, NTN1, NTRK3, NTS, NUP133, OBSCN, OCRL, ODC1, OGN, OGT, OSM, P2RX7, P2RY12, P2RY2, P2RY6, P4HB, PAMR1, PARK7, PARP1, PAX2, PAX5, PBX1, PCNA, PCSK6, PDCD1, PDCD4, PDE3A, PDE4B, PDGFA, PDGFB, PDGFC, PDGFRA, PDGFRB, PDHB, PDHX, PDIA6, PDP1, PECAM1, PEX11B, PEX2, PF4, PFAS, PFKFB3, PFN1, PGAM5, PGF, PGK1, PHF6, PHGDH, PHKA2, PI4K2A, PIAS1, PIEZO2, PIGA, PIK3C3, PIK3CA, PIK3CD, PIK3R1, PIM1, PINK1, PIP5K1C, PKM, PLA2G2D, PLA2G4A, PLA2G7, PLA2R1, PLAT, PLAU, PLAUR, PLCG1, PLD1, PLEC, PLK1, PLOD1, PLOD2, PLS3, PML, PNPLA2, PODXL, POGLUT1, POLH, POLR1C, POLR3F, POLR3H, PON1, PON2, POR, POSTN, PPA1, PPARG, PPARGC1A, PPIA, PPIG, PPP2R1A, PPP2R1B, PPP2R2A, PPP3CA, PRDX1, PRDX2, PRDX3, PRDX5, PRDX6, PRF1, PRG2, PRG4, PRIM1, PRKAA1, PRKAA2, PRKACA, PRKAG2, PRKCA, PRKCB, PRKCD, PRKCE, PRKCSH, PRKD1, PROCR, PRODH, PROS1, PSAP, PSEN1, PSMA4, PSMA5, PSMB3, PSMB4, PSMB5, PSMB8, PSMC6, PSMD12, PSMD2, PSMD8, PTBP1, PTCH1, PTEN, PTGDR2, PTGER2, PTGER4, PTGES, PTGIR, PTGS1, PTGS2, PTH1R, PTHLH, PTK2, PTK2B, PTMA, PTPN1, PTPN11, PTPN14, PTPN6, PTPRC, PTPRD, PTPRO, PTX3, PXDN, PXN, PYGB, PYGM, PZP, RAB10, RAB29, RAB38, RAC1, RAC2, RAD50, RAD51, RARB, RASSF1, RB1, RBCK1, RBM48, RBM7, RBP4, RBPJ, RCBTB1, RCN1, RCN3, RDX, RECK, RELA, RELB, REST, RETN, RHBDF2, RIN2, RIOX2, RIPK3, RNASE2, RNASEH2C, RNF213, RNH1, RNPC3, ROCK1, RORC, RPGR, RPGRIP1, RPLP0, RPLP2, RPS15, RPS26, RPS27A, RPS6, RPS6KB1, RPSA, RREB1, RRM2, RSPH1, RSPH9, RTKN2, RUNX1, RUNX2, RUNX3, RUVBL2, RYR1, S100A1, S100A4, S100A8, S100A9, S100B, S1PR1, S1PR3, SAA1, SAMD9L, SAMHD1, SATB2, SCARB1, SCGB1A1, SCNN1A, SCO2, SCP2, SDC1, SDHA, SDHAF1, SDHC, SEC61A1, SEC63, SELENOP, SELL, SELP, SELPLG, SEMA3C, SEMA3E, SEMA4D, SEPTIN7, SERPINA1, SERPINA10, SERPINA6, SERPINB1, SERPINB2, SERPINE1, SERPINE2, SERPINF1, SERPINF2, SERPING1, SERPINH1, SESN2, SF3B4, SFTPA1, SFTPB, SFTPC, SFTPD, SGCA, SGK1, SH2B3, SH2D1A, SHC1, SHH, SHOC2, SIRT1, SIRT6, SKIL, SLC11A1, SLC11A2, SLC12A2, SLC1A5, SLC20A1, SLC22A4, SLC25A20, SLC26A4, SLC2A1, SLC2A3, SLC34A2, SLC35A1, SLC3A2, SLC40A1, SLC4A1, SLC4A2, SLC5A1, SLC6A14, SLC6A8, SLC7A11, SLC7A2, SLC7A5, SLC7A7, SLC9A1, SLC9A6, SLCO2B1, SLIT2, SLPI, SMAD2, SMAD3, SMAD7, SMAD9, SMARCA4, SMARCAD1, SMC1A, SMO, SMPD1, SNAI1, SNAI2, SNAPIN, SNCA, SNRPA, SNX8, SOAT2, SOCS1, SOCS2, SOCS3, SOD1, SOD2, SOD3, SORL1, SOS1, SOX17, SOX18, SOX2, SOX9, SP1, SP2, SPARC, SPEF2, SPHK1, SPINK5, SPINT1, SPP1, SPPL2A, SPRED1, SPRY1, SPRY2, SPTAN1, SPTBN1, SPTLC1, SQSTM1, SRC, SRD5A3, SREBF1, SRSF1, SRSF4, STAMBP, STAR, STAT1, STAT3, STAT4, STAT5A, STAT6, STC1, STING1, STK11, STRA6, STUB1, STX11, STX1A, STX3, STX7, SUV39H1, SYK, SYNE1, SYNM, SYNPO, SYP, TAF1, TAGLN, TAGLN2, TAOK2, TAP1, TAP2, TARDBP, TBX1, TBX4, TBX5, TBXAS1, TCF4, TCF7L2, TCTN3, TEK, TF, TFAM, TFF1, TFF3, TFR2, TFRC, TGFB1, TGFB2, TGFBI, TGFBR1, TGFBR2, TGIF1, TGM1, TGM2, THBD, THBS1, THBS2, THPO, THSD1, THY1, TIA1, TIMP1, TIMP2, TIMP3, TINF2, TJP1, TJP2, TK2, TKT, TLN1, TLR1, TLR2, TLR4, TLR5, TLR6, TLR8, TMEM219, TMEM231, TMSB4X, TNC, TNF, TNFAIP3, TNFRSF10A, TNFRSF10B, TNFRSF11B, TNFRSF1A, TNFRSF1B, TNFRSF8, TNFRSF9, TNFSF10, TNFSF11, TNFSF12, TNFSF14, TNFSF15, TNNC1, TNNT2, TNXB, TOGARAM1, TOLLIP, TOP1, TOP2A, TOR1A, TP53, TP73, TPI1, TPM1, TPM2, TPP1, TRAPPC11, TREM1, TREM2, TREX1, TRIB3, TRIM21, TRIM32, TRIM5, TRIM8, TRIP11, TRPC3, TRPC6, TRPM4, TRPV4, TSEN34, TSLP, TUBA1A, TUBA1B, TUBA4A, TUBB, TUBB2A, TUBB2B, TUBB3, TUBB4A, TUBB6, TUBG1, TXN, TYMP, TYMS, U2AF1, UBA1, UBC, UCHL1, UCP2, UCP3, UGDH, UNC13D, UQCRC1, UROD, USO1, UTP4, VAC14, VAMP3, VAMP7, VAMP8, VAV1, VCAM1, VCAN, VCL, VCP, VDAC1, VDAC2, VDR, VEGFA, VEGFC, VEGFD, VIM, VIPR1, VPS11, VPS33A, VPS33B, VPS45, VTI1B, VWF, WAS, WDR19, WFDC2, WFS1, WIPF1, WNT10A, WNT10B, WNT4, WNT5A, WNT7A, WT1, WWOX, WWTR1, XBP1, XDH, XIAP, XPO1, XRCC3, XRCC5, XYLT1, YAP1, YBX1, YTHDF1, YWHAB, YWHAE, YWHAG, YWHAQ, YWHAZ, ZEB1, ZEB2, ZFP36

Column: mmc2.xlsx-Table_S6-Table_S6_Differentially_expressed_genes_induced_by_daphnetin_in_different_cell_types
Genes (349): AARS1, ABHD4, ACACA, ACD, ACLY, ADD3, ADI1, AKR1C2, ALAS1, APEH, ARHGAP11A, ARHGAP11B, ARMCX3, ARNT, ARPP19, ASPM, ATAD5, ATP5MF, ATP6V1D, AURKA, AURKB, BAG3, BIRC5, BNIP3, BNIP3L, BOP1, BRPF3, BUB1, C1orf216, CALD1, CASC3, CASP6, CASP7, CAST, CCDC174, CCDC18, CCDC82, CCDC86, CCDC9, CCL2, CCNA1, CCNA2, CCNB1, CCNB2, CCNE2, CCNT1, CCP110, CCPG1, CDC20, CDC45, CDCA2, CDCA8, CEBPG, CENPA, CENPE, CENPF, CEP135, CEP55, CEP85, CHAC1, CHCHD6, CHD2, CHD8, CHMP1B, CIP2A, CKS2, CLDND1, CLSPN, CLTC, CNPY3, COL11A1, COMMD3-BMI1, COPS7A, CPOX, CREB3, CREG1, CTTN, CWC27, DAZAP1, DDB2, DDIT3, DDIT4, DDX10, DEPDC1, DHDDS, DHX29, DLD, DLGAP5, DNAJB4, DNAJB9, DOCK1, DSN1, DUSP3, DUSP6, E2F2, E2F7, EBNA1BP2, EFNB1, EIF2A, EIF5, EIF5A, EME1, ENTR1, EPHX1, EPRS1, ERBB2, EXO5, FABP5, FAF1, FAM219A, FARSA, FECH, FEZ2, FGFR1OP2, FN3KRP, FNIP1, FTL, FUBP1, GABARAPL1, GABPB2, GADD45A, GCLC, GCLM, GDF15, GKAP1, GMDS, GNAS, GNL3, GOLGA2, GOLGA8Q, GPATCH1, GPATCH11, GPR107, GRN, GSR, GSTM2, GTF2B, GTF2I, GTSE1, H2AZ2, HAT1, HEXIM1, HLA-E, HMG20B, HMGCS1, HMGN3, HMGXB3, HMMR, HMOX1, HNRNPDL, HPRT1, HYOU1, IARS1, IER3, IFRD2, IGF1R, IGF2BP2, JPT1, JUND, KDM3A, KEAP1, KHNYN, KIF14, KIF20A, KIF20B, KIF23, KIF2C, KIF3A, KIF4A, KLHL12, KNSTRN, KPNA2, KPNB1, KRT8, LDHA, LMNA, LRIF1, LRP10, MAFG, MAL, MAP4K4, MAP7, MARF1, MAT2A, ME1, MED16, MICALL1, MORC2, MRPS16, MRPS7, MSN, MTHFD2, MYC, N4BP2L2, NDUFB10, NECTIN2, NEK2, NFE2L1, NFE2L2, NFKBIA, NOB1, NOC2L, NOL3, NOLC1, NPDC1, NQO1, NSUN2, NUF2, NUSAP1, ODF2, OSGIN1, PACSIN3, PAFAH1B3, PAICS, PARD3, PCK2, PCNA, PDCD11, PFN1, PGD, PHF14, PIF1, PIK3C2A, PIMREG, PLCB3, PLD3, PLEKHN1, PLK1, PMPCA, PPAN, PPAN-P2RY11, PPP1R14B, PPP4R3A, PPP4R3B, PRC1, PRKAB2, PRP4K, PRPF40A, PRR11, PSAT1, PSMD11, PSME2, PSRC1, PTK2, PTTG1, PUS1, PWP1, RALY, RAN, RANGAP1, RETSAT, RGPD5, RGS2, RIT1, RNF103, RNF115, RNF185, ROBO1, RRAGC, RRP8, RSU1, RUVBL2, SACK1D, SAPCD2, SAT1, SCAND1, SCLT1, SDR39U1, SEC24C, SENP2, SERTAD2, SESN1, SH3KBP1, SLC25A13, SLC39A7, SLC3A2, SLF2, SLIRP, SMARCA4, SMC6, SMCR8, SNCG, SNX7, SPACA6, SPDL1, SPTBN2, SQSTM1, SRXN1, STAG2, STMN3, STXBP3, TACC3, TAF7, TALDO1, TBC1D8, TBK1, TCERG1, TCF3, TCIM, TENM3, TES, TFE3, THAP5, TIMELESS, TIMP1, TK1, TLCD2, TLE1, TM9SF3, TMF1, TMTC3, TNFRSF21, TOM1, TOP1, TPX2, TRAP1, TRAPPC6B, TRIP13, TROAP, TUBA1C, TUBB4B, TUFT1, TXLNA, TXNRD1, TYMS, UBE2C, UBE2S, UBXN4, UFD1, UHMK1, USB1, USP53, USP7, UTP14C, VARS1, VAT1, VDAC1, VPS16, WHAMM, YBX3, ZC3H11A, ZDHHC6, ZHX1-C8orf76, ZMYND8, ZNF226, ZNF232, ZNF337, ZNF586, ZRSR2

Column: mmc2.xlsx-Table_S7-Table_S7_386_daphnetin-associated_targets_and_their_frequency_across_analyses
Genes (350): AARS1, ABHD4, ACACA, ACD, ACLY, ADD3, ADI1, AKR1C2, ALAS1, APEH, ARHGAP11A, ARHGAP11B, ARMCX3, ARNT, ARPP19, ASPM, ATAD5, ATP5MF, ATP6V1D, AURKA, AURKB, BAG3, BIRC5, BNIP3, BNIP3L, BOP1, BRPF3, BUB1, C1orf216, CALD1, CASC3, CASP6, CASP7, CAST, CCDC174, CCDC18, CCDC82, CCDC86, CCDC9, CCL2, CCNA1, CCNA2, CCNB1, CCNB2, CCNE2, CCNT1, CCP110, CCPG1, CDC20, CDC45, CDCA2, CDCA8, CEBPG, CENPA, CENPE, CENPF, CEP135, CEP55, CEP85, CHAC1, CHCHD6, CHD2, CHD8, CHMP1B, CIP2A, CKS2, CLDND1, CLSPN, CLTC, CNPY3, COL11A1, COMMD3-BMI1, COPS7A, CPOX, CREB3, CREG1, CTTN, CWC27, DAZAP1, DDB2, DDIT3, DDIT4, DDX10, DEPDC1, DHDDS, DHX29, DLD, DLGAP5, DNAJB4, DNAJB9, DOCK1, DSN1, DUSP3, DUSP6, E2F2, E2F7, EBNA1BP2, EFNB1, EIF2A, EIF5, EIF5A, EME1, ENTR1, EPHX1, EPRS1, ERBB2, EXO5, FABP5, FAF1, FAM219A, FARSA, FECH, FEZ2, FGFR1OP2, FN3KRP, FNIP1, FTL, FUBP1, GABARAPL1, GABPB2, GADD45A, GCLC, GCLM, GDF15, GKAP1, GMDS, GNAS, GNL3, GOLGA2, GOLGA8Q, GPATCH1, GPATCH11, GPR107, GRN, GSR, GSTM2, GTF2B, GTF2I, GTSE1, H2AZ2, HAT1, HEXIM1, HLA-E, HMG20B, HMGCS1, HMGN3, HMGXB3, HMMR, HMOX1, HNRNPDL, HPRT1, HYOU1, IARS1, IER3, IFRD2, IGF1R, IGF2BP2, JPT1, JUND, KDM3A, KEAP1, KHNYN, KIF14, KIF20A, KIF20B, KIF23, KIF2C, KIF3A, KIF4A, KLHL12, KNSTRN, KPNA2, KPNB1, KRT8, LDHA, LMNA, LRIF1, LRP10, MAFG, MAL, MAP4K4, MAP7, MARF1, MAT2A, ME1, MED16, MICALL1, MNAT1, MORC2, MRPS16, MRPS7, MSN, MTHFD2, MYC, N4BP2L2, NDUFB10, NECTIN2, NEK2, NFE2L1, NFE2L2, NFKBIA, NOB1, NOC2L, NOL3, NOLC1, NPDC1, NQO1, NSUN2, NUF2, NUSAP1, ODF2, OSGIN1, PACSIN3, PAFAH1B3, PAICS, PARD3, PCK2, PCNA, PDCD11, PFN1, PGD, PHF14, PIF1, PIK3C2A, PIMREG, PLCB3, PLD3, PLEKHN1, PLK1, PMPCA, PPAN, PPAN-P2RY11, PPP1R14B, PPP4R3A, PPP4R3B, PRC1, PRKAB2, PRP4K, PRPF40A, PRR11, PSAT1, PSMD11, PSME2, PSRC1, PTK2, PTTG1, PUS1, PWP1, RALY, RAN, RANGAP1, RETSAT, RGPD5, RGS2, RIT1, RNF103, RNF115, RNF185, ROBO1, RRAGC, RRP8, RSU1, RUVBL2, SACK1D, SAPCD2, SAT1, SCAND1, SCLT1, SDR39U1, SEC24C, SENP2, SERTAD2, SESN1, SH3KBP1, SLC25A13, SLC39A7, SLC3A2, SLF2, SLIRP, SMARCA4, SMC6, SMCR8, SNCG, SNX7, SPACA6, SPDL1, SPTBN2, SQSTM1, SRXN1, STAG2, STMN3, STXBP3, TACC3, TAF7, TALDO1, TBC1D8, TBK1, TCERG1, TCF3, TCIM, TENM3, TES, TFE3, THAP5, TIMELESS, TIMP1, TK1, TLCD2, TLE1, TM9SF3, TMF1, TMTC3, TNFRSF21, TOM1, TOP1, TPX2, TRAP1, TRAPPC6B, TRIP13, TROAP, TUBA1C, TUBB4B, TUFT1, TXLNA, TXNRD1, TYMS, UBE2C, UBE2S, UBXN4, UFD1, UHMK1, USB1, USP53, USP7, UTP14C, VARS1, VAT1, VDAC1, VPS16, WHAMM, YBX3, ZC3H11A, ZDHHC6, ZHX1-C8orf76, ZMYND8, ZNF226, ZNF232, ZNF337, ZNF586, ZRSR2

Column: mmc2.xlsx-Table_S8-Table_S8_Daphnetin_targets_predicted_by_the_Functional_Representation_of_Gene_Signatures_FRoGS_approach_1_412_from_the_CRISPRa_dataset_and_1_566_from_the_shRNA_dataset
Genes (1408): A2M, ABAT, ABCB5, ABCC3, ABCF2, ABCF3, ABHD4, ACAA1, ACADM, ACADS, ACAT2, ACD, ACLY, ACTN2, ACTN4, ACTR3, ACVR1, ADA, ADAT1, ADCY3, ADCY9, ADH5, ADI1, ADORA2A, ADORA2B, ADRB2, ADSL, ADSS2, AFG3L2, AFP, AGO1, AGPAT2, AHDC1, AIFM1, AK2, AKR1B1, AKT3, AKTIP, ALDH1A1, ALDH3A1, ALDH3A2, ALDH3B1, ALDOA, ALDOC, ALG2, ALG5, AMBP, AMIGO3, AMPD2, ANAPC5, ANG, ANKRD49, ANKZF1, ANPEP, ANXA5, AOC3, AP2M1, APEX1, APOA2, APOBEC3H, APOH, APOM, APRT, ARAF, ARF1, ARF6, ARFIP2, ARHGEF19, ARIH1, ARPC1B, ARPC3, ARPC4, ARRB1, ASAH1, ASCL4, ASF1B, ATF2, ATG10, ATG16L1, ATG4A, ATG5, ATG7, ATIC, ATOX1, ATP5F1A, ATP5F1B, ATP5F1D, ATP5MG, ATP6V0A1, ATP6V0B, ATP6V0C, ATP6V1D, ATP6V1F, AURKAIP1, AURKB, AXIN2, AZGP1, B3GAT3, B4GALT3, B4GALT4, BACH1, BAD, BAG1, BAMBI, BATF3, BAX, BCAT2, BCCIP, BCKDK, BCL2L1, BCL2L11, BCL2L2, BCL6, BCL6B, BID, BIK, BIRC2, BIRC5, BLCAP, BLVRA, BMAL1, BMPR1A, BNIP3L, BOLA1, BRAF, BRCA1, BRF2, BRPF1, BTG1, BTG3, BTRC, BUB3, BZW2, C1S, C2, CALCOCO2, CALM2, CAMK2D, CAMLG, CANT1, CAPG, CAPN1, CAPNS2, CASD1, CASK, CASP14, CASP3, CASP6, CASP9, CAT, CAVIN1, CBFB, CBLB, CBLC, CBR1, CBR3, CBX6, CBX7, CCN2, CCND1, CCND2, CCNH, CCNL1, CCP110, CCRL2, CD14, CD19, CD24, CD2BP2, CD40, CD44, CD55, CD59, CD83, CDC20, CDC25A, CDC25C, CDC42SE1, CDC45, CDC7, CDCA4, CDIPT, CDK10, CDK16, CDK2, CDK4, CDK6, CDK7, CDK8, CDK9, CDKN1B, CDO1, CEBPG, CEP55, CEP72, CEPT1, CERS2, CFL1, CGRRF1, CHMP4A, CHRAC1, CHRM3, CIAO3, CIAPIN1, CISD1, CISH, CKB, CKS1B, CLCN5, CLIC4, CLK1, CLK2, CLK3, CLOCK, CLPTM1, CLTA, CNDP2, CNOT4, CNOT7, CNOT8, CNPY3, COBL, COG2, COP1, COPS5, COPZ1, COQ3, COQ8A, CORO1A, COX4I1, COX5B, COX6B2, COX7B, CPD, CPE, CPSF4, CPT1A, CRABP1, CREB1, CRK, CRX, CRY1, CRYAA, CRYZ, CS, CSF3, CSK, CSNK1A1, CSNK1D, CSNK1E, CSNK1G2, CSNK1G3, CSNK2A1, CSNK2B, CTBP1, CTCFL, CTH, CTNNBIP1, CTSL, CTSV, CXADR, CXCL1, CXCL2, CXCL8, CXCR4, CYB561, CYB5A, CYCS, CYP1A1, CYP20A1, CYP3A5, CYP51A1, DAP, DARS1, DCK, DCP1A, DCXR, DDB2, DDIT4, DDR1, DDX49, DECR1, DFFB, DGKA, DHCR24, DHFR, DHH, DHRS2, DHRS3, DHRS7, DHX8, DIABLO, DICER1, DIDO1, DLC1, DLD, DMD, DNAJA3, DNAJB6, DNAJB9, DNAJC15, DNAJC5B, DNM1L, DOK4, DPYD, DRC8, DRD1, DSE, DTX3L, DUSP14, DUSP22, DUSP28, DUSP3, DUT, DYNLL2, DYNLT3, DYRK2, DYRK3, E2F6, E2F8, EAPP, EBF1, EBP, ECH1, ECHS1, ECSIT, EGFR, EGLN3, EGR1, EGR3, EHF, EHHADH, EIF1B, EIF2AK1, EIF2AK2, EIF2B2, EIF2S2, EIF3G, EIF3H, EIF4B, EIF4E, EIF4E3, EIF4EBP2, EIF4EBP3, EIF4H, EIF5A, ELAC2, ELF1, ELF4, ELK1, ELK3, ELL3, ENOPH1, ENOSF1, EPHA3, EPHX1, EPHX2, EPO, EPS8, ERBB3, ERCC1, ERF, ERGIC1, ERGIC2, ERH, ESRRG, ESS2, ETFA, ETNK1, ETS2, ETV5, EVL, EWSR1, EXOC2, EXOC3, EXT1, EXT2, F2R, F2RL1, F3, FABP4, FADS3, FAM114A2, FAM120A, FAM20B, FAM3C, FAS, FASLG, FASTKD5, FBP1, FBXL12, FBXL20, FBXO11, FBXO5, FBXO7, FCGR2A, FCHO1, FDFT1, FDPS, FDX1, FDXR, FECH, FEN1, FEZ1, FFAR1, FGB, FGFR1, FGFR2, FGFRL1, FGR, FHL2, FIBP, FKBP14, FKBP3, FKBP4, FOSL1, FOSL2, FOXA3, FOXJ2, FOXR1, FRS3, FTH1, FURIN, FUT1, FXYD2, FYN, FZD4, FZD7, G2E3, G3BP1, G6PC1, GABBR1, GABPB2, GALE, GALNS, GAPDH, GAS7, GATA3, GATAD2B, GBA1, GBGT1, GBP2, GCA, GCDH, GCK, GCLC, GCLM, GCM2, GDI1, GDPD5, GFPT2, GFUS, GGA2, GGCX, GGH, GGT1, GJA1, GK, GLOD4, GLUL, GMEB1, GMNN, GMPR2, GNA11, GNAI1, GNAI2, GNAS, GNAZ, GNB1L, GNB2, GNB5, GNPDA1, GOT2, GPBAR1, GPC1, GPR107, GPR119, GPR132, GPR148, GPR152, GPR156, GPR160, GPR161, GPR26, GPR3, GPR35, GPR39, GPR4, GPR55, GPR84, GPX7, GRB2, GRHL3, GRK2, GSTM1, GSTM2, GSTP1, GSTT1, GTF2A1, GTF2A2, GTF2B, GTF2E2, GTF2F2, GUSB, H2AC6, H2BC5, HACD1, HADHB, HAGH, HAL, HAT1, HAX1, HBE1, HCAR1, HCK, HDAC1, HDAC10, HDAC3, HDAC8, HEXIM1, HEY2, HLA-A, HLA-DMB, HLA-DRA, HLA-DRB1, HLA-DRB3, HLA-DRB4, HLA-DRB5, HLF, HMGA1, HMGB2, HMGB4, HMGCL, HMGCS2, HMGN4, HMGN5, HMMR, HMOX2, HNMT, HOOK2, HOPX, HORMAD2, HOXA1, HOXA5, HOXA6, HOXB5, HOXB7, HOXC10, HOXC4, HOXC9, HOXD9, HPD, HPGD, HPN, HPRT1, HRH1, HS2ST1, HSBP1, HSD17B10, HSD17B8, HSF1, HSF2, HSP90AA1, HSPA14, HSPA8, HSPA9, HTATIP2, HTR2C, HUS1, ICAM3, ICMT, ID2, ID3, IDE, IDH3A, IDH3B, IDH3G, IFIH1, IFNA10, IFNAR2, IFNB1, IFNG, IFNGR1, IGF1R, IGF2, IGF2BP3, IGFBP5, IGFBP6, IKBKE, IKBKG, IL12A, IL13, IL13RA1, IL13RA2, IL15, IL18RAP, IL1R2, IL20, IL21R, IL2RB, IL6R, ILF2, ILK, IMPA1, IMPDH1, IMPDH2, ING2, INPP1, INS, INSIG1, IP6K1, IP6K2, IRAK2, IRF3, IRF9, IRS1, ISG20, ITGAE, ITGB2, ITPK1, JADE1, JAK2, JMJD6, JUNB, KARS1, KCNJ11, KCNK1, KCNK2, KCNN4, KCNQ1, KDELR2, KDELR3, KIF14, KIF20A, KIF9, KISS1R, KLF3, KLHDC2, KLHDC9, KLHL10, KLHL3, KLK6, KNG1, KRABD4, KSR2, LDHA, LEF1, LGALS1, LGALS3, LGALS8, LGMN, LGR5, LHX4, LIG1, LIG3, LIMK2, LIPH, LIPT1, LMNA, LPAR2, LPAR6, LPGAT1, LPL, LPXN, LRPAP1, LRRC4, LSM2, LSM5, LSM6, LSP1, LSR, LSS, LTBR, LYN, LYPLA1, M6PR, MAD2L1BP, MAFG, MAGEB6, MAGED1, MAOA, MAOB, MAP3K14, MAP7, MAPK12, MAPK13, MAPK14, MAPK1IP1L, MAPK8, MAPK9, MAPKAPK2, MAPKAPK3, MAT1A, MAT2B, MAX, MB, MBNL1, MCCC2, MCL1, MCM2, MCM3, MCM5, MCUR1, MDH1, MDH2, MED7, MERTK, MEST, METTL14, METTL4, MGLL, MGST2, MKNK2, MLH1, MLLT6, MLST8, MMP14, MORF4L1, MORF4L2, MPHOSPH9, MRGPRF, MRGPRX3, MRGPRX4, MRPL12, MRPL18, MRPL43, MRPS16, MSH2, MSRA, MSRB2, MSX2, MTAP, MTERF3, MTF2, MTFR1, MTX2, MVP, MYB, MYL6, MYLK2, MYOD1, NAA50, NAB2, NAGK, NAMPT, NAT1, NAT10, NCOA3, NDRG1, NDUFA1, NDUFA3, NDUFA8, NDUFA9, NDUFB3, NDUFB6, NDUFV1, NDUFV2, NEK6, NELFE, NENF, NF2, NFATC3, NFE2L1, NFE2L2, NFKB1, NFKBIA, NFKBIB, NFYB, NIFK, NISCH, NIT1, NKIRAS2, NLK, NMI, NMNAT2, NOSIP, NPDC1, NPRL2, NPSR1, NQO2, NR0B1, NR0B2, NR1H3, NR2C1, NR3C1, NR5A2, NRBF2, NRBP1, NRBP2, NRG1, NRIP1, NRIP3, NRP1, NSA2, NSDHL, NSFL1C, NTRK3, NUDT14, NUDT9, NUP62, NUP88, NXF1, OAS1, OAT, OLIG3, OPA1, OPN4, OR52B2, ORMDL3, OSR2, OTX1, OTX2, OVOL2, OXER1, OXGR1, P2RX4, P2RY2, P2RY6, P2RY8, P3H1, P4HA2, PA2G4, PAF1, PAFAH1B1, PAFAH1B2, PAFAH1B3, PAH, PAICS, PANK2, PANK4, PAQR7, PARL, PARP15, PASD1, PBK, PBX4, PC, PCBD1, PCCB, PCGF2, PDE4D, PDGFRA, PDGFRB, PDHA1, PDHX, PDIA5, PDK1, PDK2, PDLIM1, PDLIM4, PDS5A, PDXK, PEMT, PEPD, PEX11A, PEX13, PEX19, PFKFB3, PFKL, PFN2, PGBD1, PGK1, PHB1, PHB2, PHF1, PHF11, PHF19, PHF23, PHTF2, PHYH, PIGA, PIGB, PIGK, PIK3CB, PIK3R1, PIK3R3, PIM1, PIN1, PIPOX, PJA2, PKM, PLA2G12A, PLA2G12B, PLAAT4, PLAU, PLCB1, PLD1, PLK2, PLP2, PLPP3, PMF1-BGLAP, PML, PNKP, PNLDC1, PNN, PNP, PNPO, POLA2, POLE2, POLE3, POLR1C, POLR2D, POLR2F, POLR2H, POLR2I, POLR3C, POLR3K, POP4, POT1, POU5F1, PPARD, PPARG, PPAT, PPIE, PPOX, PPP1CA, PPP1CC, PPP1R8, PPP2CB, PPP2R1A, PPP3CA, PPP3CB, PPP3CC, PPP4C, PQBP1, PRAF2, PRAME, PRDM1, PRDM4, PRDM7, PRDX2, PRDX5, PRKAA1, PRKAB1, PRKACA, PRKAG2, PRKAG3, PRKAR2A, PRKAR2B, PRKCA, PRKCB, PRKCE, PRKCH, PRKCQ, PRKCZ, PRNP, PROKR1, PRP4K, PRPF6, PRSS2, PRSS23, PSAT1, PSEN2, PSMB1, PSMB2, PSMB7, PSMB8, PSMD10, PSMD4, PSME2, PSMF1, PSMG1, PSPH, PTGFR, PTGS2, PTK2, PTP4A3, PTPN12, PTPN2, PTPN4, PTPN6, PTPRF, PTS, PTTG1, PUF60, PUS7L, PYGL, QDPR, QRSL1, RAB11A, RAB11FIP2, RAB1B, RAB5A, RABGGTA, RAC1, RAD23B, RAF1, RALB, RALBP1, RAMP1, RAP1A, RAPGEF4, RARB, RARG, RASA1, RASGRP4, RASSF2, RBBP7, RBM15, RBM6, RBMS1, RBMX, RBP4, RBPJ, RCCD1, RCHY1, RDH11, RET, RFK, RFX4, RFX5, RFXANK, RGS11, RHEB, RIT1, RIT2, RNASE4, RNF146, RNF167, RNF25, RNF5, RNH1, RNMT, RNPS1, RORC, RPA2, RPF1, RPL19, RPL21, RPL22, RPL39L, RPL7, RPN1, RPS10, RPS15A, RPS16, RPS19, RPS27A, RPS3, RPS3A, RPS6, RPS6KA1, RPS6KA3, RPS6KA5, RPS6KB2, RPS6KL1, RPS7, RRAGA, RRM2, RRP8, RRS1, RSPH1, RSU1, RTL8C, RUVBL2, RXFP1, RXFP4, RXRG, RYBP, S100A1, S100A11, S100A13, S100B, S100P, S1PR3, SACM1L, SALL4, SAMD4B, SAT1, SC5D, SCCPDH, SCMH1, SCRN1, SDF2L1, SDHD, SENP2, SENP5, SENP6, SERINC3, SERPINA7, SERPINB2, SERPINB6, SERPIND1, SF1, SFPQ, SGK1, SGK3, SGPL1, SHC1, SHMT2, SHOX2, SIK1, SIM2, SIRPG, SIRT2, SIRT3, SIRT5, SIRT6, SIX2, SKIC8, SKP1, SLC1A1, SLC1A5, SLC22A5, SLC25A13, SLC25A15, SLC25A22, SLC25A3, SLC25A5, SLC29A1, SLC2A1, SLC2A6, SLC30A2, SLC35A1, SLC37A4, SLC38A2, SLC3A2, SLC52A2, SLC67A1, SLC6A14, SLC7A9, SMAD1, SMAD2, SMAD3, SMAD4, SMAD5, SMAD7, SMARCB1, SMARCC2, SMU1, SNAI3, SNAPC1, SNCA, SNRK, SNRNP70, SNW1, SNX11, SNX17, SNX6, SOCS2, SOCS4, SOCS5, SOD1, SORBS3, SORD, SOS2, SOX10, SP6, SPA17, SPAG7, SPARC, SPECC1L, SPIC, SPRED2, SPRY1, SPRY4, SPTLC2, SQLE, SQOR, SQSTM1, SRC, SRD5A1, SREBF1, SRM, SRP14, SRSF4, SSBP4, SSX2, SSX3, ST14, STAMBP, STAP2, STAT4, STAT6, STIMATE, STK11, STK16, STK17A, STK24, STK25, STK33, STK38, STK38L, STMN1, SUB1, SUCLA2, SUCNR1, SULT1A1, SUPT4H1, SUPT5H, SUPV3L1, SUZ12, SYK, SYNGR3, SYPL1, TACC3, TADA3, TAF12, TAF13, TAF1B, TAF5L, TAL2, TANK, TAP1, TAP2, TBC1D9B, TBCB, TBK1, TCEA1, TCF12, TCF4, TCTN1, TDRD3, TEAD2, TEAD4, TENT4A, TES, TFAP2A, TFAP4, TFDP2, TFF2, TFG, TFPI, TGFA, TGFB1, TGFBR1, TGFBR2, TGIF2LY, TGM2, TH, THAP12, THRAP3, TIMM17B, TIMM50, TIMM9, TIMP2, TIMP3, TIMP4, TK1, TLE2, TLK2, TLR2, TLR8, TMED10, TMED7, TMED9, TMEM154, TMEM97, TNF, TNFAIP1, TNFAIP3, TNFRSF10A, TNFRSF10B, TNFRSF19, TNFRSF1A, TNFRSF6B, TNFSF10, TNFSF13, TNFSF13B, TOLLIP, TOX2, TP53, TP53RK, TPD52L2, TPD52L3, TPI1, TPM1, TRAF1, TRAF3IP2, TRAF4, TRAFD1, TRAK2, TRAM2, TRAP1, TRIM13, TRIM2, TRIM27, TRIM29, TRIM32, TRIM9, TSC2, TSC22D1, TSC22D3, TSEN2, TSG101, TSPAN8, TSSC4, TTK, TUBA1A, TUBB2A, TUBB4B, TUBB6, TXLNA, TXNIP, TXNL4B, TYRO3, UBE2E3, UBE3C, UBL5, UCK2, UGP2, ULK3, UQCR11, UQCRFS1, UROD, USP1, USP14, USP15, USP6NL, UTS2R, UXT, VAMP3, VAPB, VARS1, VAV1, VDR, VEGFB, VEGFD, VGLL4, VIM, VKORC1, VN1R5, VPS26A, VPS28, VRK1, WARS1, WDR18, WHR1, WNT1, WNT10B, WNT5A, WNT9A, WTAP, XPO7, XRCC4, YARS1, YEATS4, YTHDF1, YTHDF2, ZBED1, ZBTB14, ZBTB18, ZBTB20, ZBTB24, ZBTB25, ZBTB48, ZBTB49, ZC3HC1, ZFP36L1, ZFYVE19, ZIM3, ZNF112, ZNF133, ZNF134, ZNF174, ZNF195, ZNF212, ZNF217, ZNF22, ZNF227, ZNF24, ZNF263, ZNF274, ZNF281, ZNF317, ZNF32, ZNF331, ZNF350, ZNF366, ZNF398, ZNF436, ZNF454, ZNF473, ZNF490, ZNF503, ZNF519, ZNF524, ZNF546, ZNF548, ZNF554, ZNF555, ZNF559, ZNF562, ZNF57, ZNF572, ZNF576, ZNF582, ZNF583, ZNF595, ZNF597, ZNF621, ZNF626, ZNF653, ZNF669, ZNF680, ZNF689, ZNF74, ZNF764, ZNF77, ZNF785, ZNF786, ZNF790, ZNF8, ZNF85, ZNF92, ZNHIT3, ZRSR2, ZSWIM2
